Paper: PMC8450190
Gene lists read by software from the paper's tables and supplementary files (Rummagene). Names were converted to human gene symbols, whatever the organism studied; row order is not kept.

Column: jir-14-4629.nxml--Gene_Marker
Caption: expression of gene markers of diverse immune cells both in TIMER and cBioPortal databases (**Table 2**)  Correlation Between the Expression of PLAUR and Gene Markers of Immune CellsP-valueCD8ACD8BCD3DCD3ECD19CD79AKIR2DL1KIR2DL3KIR3DL1KIR3DL3NCAM1ITGAMCD59TBX21STAT4IFNGSTAT5AIL13CCR4CCR8STAT3IL21CCL2IL10CD68CD1CHLA-DPB1HLA-DQB1HLA-DPA1FOXP3TGFB1CD86CSF1RNOS2PTGS2CD163VSIG4
Genes (38): CCL2, CCR4, CCR8, CD163, CD19, CD1C, CD3D, CD3E, CD59, CD68, CD79A, CD86, CD8A, CD8B, CSF1R, FOXP3, HLA-DPA1, HLA-DPB1, HLA-DQB1, IFNG, IL10, IL13, IL21, ITGAM, KIR2DL1, KIR2DL3, KIR3DL1, KIR3DL3, NCAM1, NOS2, OCA2, PTGS2, STAT3, STAT4, STAT5A, TBX21, TGFB1, VSIG4
